Paper: PMC10853594
Gene lists read by software from the paper's tables and supplementary files (Rummagene). Names were converted to human gene symbols, whatever the organism studied; row order is not kept.

Column: JCMM-28-e18113-s004.xlsx-Sheet1-Supplementary_Table_S3_DEGs
Genes (309): ABCA10, ABCA4, ABCG4, ACHE, ACKR3, ACVRL1, ADAM23, ADGRD1, ADM2, AIF1L, AKNA, ALOX5AP, AMHR2, ANGPTL1, ANK2, ANKAR, ANKRD40CL, ANXA1, AQP10, ARG2, ARHGAP29, ARHGAP9, ARK2C, ARL14, ASNS, ASPNAT, ASS1, ATF3, ATF5, ATP1A2, ATP8B2, BANK1, BDKRB2, BEST1, BTG1, BTK, C10orf95, C5orf46, CABP1, CACNA1I, CACNA1S, CALB2, CAPN13, CARD9, CASP5, CCDC73, CCN5, CD101, CD109, CD79A, CDH11, CDH12, CDH3, CDK5R2, CEBPB, CECR2, CELF6, CFAP157, CFAP46, CFAP61, CFAP96, CGNL1, CHAC1, CHRNB4, CKLF-CMTM1, CLDN1, CLDN24, CLIP4, CMKLR2, COL21A1, COL6A3, COLGALT2, CPAMD8, CREB5, CRYBG2, CSF2RA, CSMD3, CST7, CSTA, CTH, CYP1A2, CYRIA, DACT3, DDIT4, DEPTOR, DMGDH, DNAH12, DNAH17, DNAH2, DNAJC12, EFCAB12, EID3, EIF4EBP1, EIF4EBP3, ENTPD1, ERRFI1, EXTL1, FAM167A, FAM177B, FAM43A, FAM81B, FBLN2, FER1L6, FGF1, FGF12, FGF19, FGF21, FIBCD1, FILIP1, FILIP1L, FLRT1, FLT4, FRY, FUT3, GARS1, GOLGA6L2, GOLGA7B, GP5, GP6, GPAT3, GPR87, GPRASP2, GPX6, GRB10, GRID1, GTPBP2, H2AC7, HBEGF, HDAC9, HGFAC, HIC1, HKDC1, HRG, HSD17B3, HSPB6, HTR3A, HTRA3, IGFBP1, IGFBP3, IGFN1, IL10RA, IL1A, IL21R, INHA, INHBE, INKA1, INSIG1, ITGBL1, KCND3, KCNK6, KCP, KIF17, KIF21B, KLHDC7B, KLK2, KRT16, KRT23, KRT80, KRT86, LAT2, LCN2, LGR6, LOC124900467, LONRF2, LRCOL1, LRRC31, LRRC4C, LY9, MACROD2, MAP1LC3B, MAP1LC3B2, MAP2, MATN3, MATN4, MCAM, MCC, MDFIC, MILR1, MMP19, MMP24, MMP25, MMP3, MMRN2, MROH2A, MTHFD2, MXRA7, MYBPC1, MYH4, MYZAP, NALF1, NCF4, NCKAP5, NFATC1, NHERF4, NHLRC4, NPHS1, NPIPA1, NPIPA2, NPIPA5, NPIPA8, NRCAM, NRN1L, NUPR1, NWD2, OSBP2, OSCAR, P2RX2, PADI4, PAG1, PCDHB15, PCDHGA3, PCDHGB6, PCK2, PDE10A, PDE2A, PDGFRB, PGPEP1, PHLDB2, PIP5KL1, PIWIL1, PLAC1, PLOD2, PMCH, PNPLA1, PPP1R15A, PRAP1, PRKAB2, PRKG2, PRPH, PRR23D1, PRSS1, PRSS2, PRSS41, PRUNE2, PSAPL1, PSAT1, PSG7, PSPH, PTCHD4, PTGER1, PTGS2, PTPRH, PYGL, RAPGEF4, RASD1, RASGRP3, RFPL4A, RGS16, RHCE, RNF144B, RP1L1, RUBCNL, RUNX2, S100P, SCEL, SCN4A, SCN4B, SERPINA3, SERPINB2, SESN2, SH3BGR, SIGLEC6, SIPA1L2, SKIDA1, SLC16A4, SLC1A4, SLC22A14, SLC4A10, SLC6A9, SLC7A11, SLC7A5, SLFN5, SLITRK6, SNX9, SPNS2, SPNS3, SPSB1, SPTSSB, STC2, STEAP1, SULT1E1, SYTL5, TCEA3, TCP11L2, TDO2, TG, TGFBI, TLR6, TMEM150B, TMEM156, TMEM71, TMEM97, TMIE, TMPRSS3, TNFRSF9, TRIB3, TRIM29, TRPM8, TRPV5, TRPV6, TSC22D3, TUBE1, TXNIP, URGCP-MRPS24, VSIG2, WFDC3, WNK4, YPEL4, ZMYND12

Column: JCMM-28-e18113-s004.xlsx-Sheet1-Unnamed_1
Genes (311): ABCA10, ABCA4, ABCG4, ACHE, ACKR3, ACVRL1, ADAM23, ADGRD1, ADM2, AIF1L, AKNA, ALOX5AP, AMHR2, ANGPTL1, ANK2, ANKAR, ANKRD40CL, ANXA1, AQP10, ARG2, ARHGAP29, ARHGAP9, ARK2C, ARL14, ASNS, ASPNAT, ASS1, ATF3, ATF5, ATP1A2, ATP8B2, BANK1, BDKRB2, BEST1, BTG1, BTK, C10orf95, C5orf46, C8orf44-SGK3, CABP1, CACNA1I, CACNA1S, CALB2, CAPN13, CARD9, CASP5, CCDC73, CCN5, CD101, CD109, CD79A, CDH11, CDH12, CDH3, CDK5R2, CEBPB, CECR2, CELF6, CFAP157, CFAP46, CFAP61, CFAP96, CGNL1, CHAC1, CHRNB4, CKLF-CMTM1, CLDN1, CLDN24, CLIP4, CMKLR2, COL21A1, COL6A3, COLGALT2, CPAMD8, CREB5, CRYBG2, CSF2RA, CSMD3, CST7, CSTA, CTH, CYP1A2, CYRIA, DACT3, DDIT4, DEPTOR, DMGDH, DNAH12, DNAH17, DNAH2, DNAJC12, EFCAB12, EID3, EIF4EBP1, EIF4EBP3, ENTPD1, ERRFI1, EXTL1, FAM167A, FAM177B, FAM43A, FAM81B, FBLN2, FER1L6, FGF1, FGF12, FGF19, FGF21, FIBCD1, FILIP1, FILIP1L, FLRT1, FLT4, FRY, FUT3, GARS1, GOLGA6L2, GOLGA7B, GP5, GP6, GPAT3, GPR87, GPRASP2, GPX6, GRB10, GRID1, GTPBP2, H2AC7, HBEGF, HDAC9, HGFAC, HIC1, HKDC1, HRG, HSD17B3, HSPB6, HTR3A, HTRA3, IGFBP1, IGFBP3, IGFN1, IL10RA, IL1A, IL21R, INHA, INHBE, INKA1, INSIG1, ITGBL1, KCND3, KCNK6, KCP, KIF17, KIF21B, KLHDC7B, KLK2, KRT16, KRT23, KRT80, KRT86, LAT2, LCN2, LGR6, LONRF2, LRCOL1, LRRC31, LRRC4C, LY9, MACROD2, MAP1LC3B, MAP1LC3B2, MAP2, MATN3, MATN4, MCAM, MCC, MDFIC, MEF2B, MILR1, MMP19, MMP24, MMP25, MMP3, MMRN2, MROH2A, MTHFD2, MXRA7, MYBPC1, MYH4, MYZAP, NALF1, NCF4, NCKAP5, NFATC1, NHERF4, NHLRC4, NPHS1, NPIPA1, NPIPA2, NPIPA5, NPIPA8, NRCAM, NRN1L, NUPR1, NWD2, OSBP2, OSCAR, P2RX2, PADI4, PAG1, PCDHB15, PCDHGA3, PCDHGB6, PCK2, PDE10A, PDE2A, PDGFRB, PGBD3, PGPEP1, PHLDB2, PIP5KL1, PIWIL1, PLAC1, PLOD2, PMCH, PNPLA1, PPP1R15A, PRAP1, PRKAB2, PRKG2, PRPH, PRR23D1, PRSS1, PRSS2, PRSS41, PRUNE2, PSAPL1, PSAT1, PSG7, PSPH, PTCHD4, PTGER1, PTGS2, PTPRH, PYGL, RAPGEF4, RASD1, RASGRP3, RFPL4A, RGS16, RHCE, RNF144B, RP1L1, RUBCNL, RUNX2, S100P, SCEL, SCN4A, SCN4B, SERPINA3, SERPINB2, SESN2, SH3BGR, SIGLEC6, SIPA1L2, SKIDA1, SLC16A4, SLC1A4, SLC22A14, SLC4A10, SLC6A9, SLC7A11, SLC7A5, SLFN5, SLITRK6, SNX9, SPNS2, SPNS3, SPSB1, SPTSSB, STC2, STEAP1, SULT1E1, SYTL5, TCEA3, TCP11L2, TDO2, TG, TGFBI, TLR6, TMEM150B, TMEM156, TMEM71, TMEM97, TMIE, TMPRSS3, TNFRSF9, TRIB3, TRIM29, TRPM8, TRPV5, TRPV6, TSC22D3, TUBE1, TXNIP, URGCP-MRPS24, VSIG2, WFDC3, WNK4, YPEL4, ZMYND12
